Paper: PMC10101327
Source: Rummagene, which extracts columns of genes from supplementary tables. Genes are given as human symbols even where the study used another organism, and not in the table's order.

Column: Table_1.xlsx-Sheet1-Unnamed_9
Caption: genes, and spans around a 1.67 MB genomic region of the human genome ( **Supplemental Table 1**)  Click here for additional data file
Genes (48): ZNF711, PDE6C, PDGFRA, PLCG2, NUP93, PAQR8, PARP1, NTRK2, ZNF91, PNO1, PDCD1LG2, ZMYM4, NUP85, PLEKHH2, NTRK3, OTOS, PDGFB, PLEKHA1, PIK3CG, PRDM1, PAPOLG, PGBD1, ZDHHC17, P2RY8, PIK3C2G, PIK3R2, PMS2, PPARG, ZNF367, PPP2R1A, PIK3CB, PREX2, PAX5, PBRM1, PPHLN1, PIGF, NTRK1, ZNF2, ZZZ3, POLE, PIK3R1, PIK3CA, ZNF805, PDGFRB, POLD1, PDPN, PALB2, PDCD1
